Paper: PMC7719807
Source: Rummagene, which extracts columns of genes from supplementary tables. Genes are given as human symbols even where the study used another organism, and not in the table's order.

Column: fendo-11-591217.nxml--GPCR
Caption: immunotherapeutic approaches have led to the development of GPCR-targeted antibodies for clinical use ( **Table 3**)  Status of GPCR therapeutic antibodiesCCR4CGRPRCCR5CXCR4CCR2
Genes (5): CALCRL, CCR2, CCR4, CCR5, CXCR4
